Paper: PMC10607381
Gene lists read by software from the paper's tables and supplementary files (Rummagene). Names were converted to human gene symbols, whatever the organism studied; row order is not kept.

Column: ijms-24-15162.nxml--TRPM_Member
Caption: by the plasma membrane levels of phosphatidylinositol phosphates (PIPs), which directly potentiate TRPM3 currents (**Table 2**)  Overview of TRPM members modulated by CaMTRPM1TRPM2TRPM3TRPM4TRPM5TRPM6TRPM7TRPM8
Genes (8): TRPM1 TRPM2 TRPM3 TRPM4 TRPM5 TRPM6 TRPM7 TRPM8
